Paper: PMC9347279 (part 1 of 3)
Source: Rummagene, which extracts columns of genes from supplementary tables. Genes are given as human symbols even where the study used another organism, and not in the table's order.

Column: media-2.xlsx-TableS2-Unnamed_2
Caption: old on average, 58.7% men and 67.8% of African American ancestry (Table 1 and **Table S1A**)
Genes (2157): ST8SIA6, LRIT2, NGRN, ASPA, GHDC, TMEM9, MFRP, OMD, HMGB3, HMGA2, GULP1, DHH, RORC, IRF2, TSR3, EMC1, STX3, EMID1, RETN, RBM19, UBE2C, SSU72, TSSC4, RAB5B, PYCR2, OLFM2, DYNLL1, CSDC2, SFRP1, CHRD, TNF, NAIF1, PDCD6, CGB2, PFDN5, NUDT9, COL4A3, VAPA, STAT1, NCR3, CXCL5, CTRL, ILF2, TOX3, HGFAC, BOLA3, TNFSF10, CSDE1, MFNG, ARL5B, FRS2, SV2A, LRRK2, ADA2, LGALS13, GALK1, BCL6, SOAT1, BLK, ADGRG2, PNP, TIAL1, GP5, FSTL3, TYK2, RIPK2, PAK5, QSOX2, MSRA, RAC2, TPRKB, NCAM1, COLEC12, IMPA1, NELL1, HERC5, SLAMF8, TBPL1, LDHA, ROR1, JMJD6, CCL28, HABP4, LCTL, U2AF2, SAP30, ORC6, LAIR1, ELF5, PKP2, CHL1, POTEM, XDH, TTC9B, TTC1, ENPP6, PIN4, STAB2, NTM, HNRNPF, RAB2A, P4HA1, DCXR, TRAPPC4, NTNG1, CD83, PRLH, REG4, ADGRG1, WNT11, ANGPTL8, SHC1, SIRPG, HK3, RBBP6, ASIP, IL6R, DLK1, TSSK2, GSTT2, MEMO1, SLIT2, SMYD2, MICA, GAS7, CDKN2B, CHD7, FANCL, LDOC1, TFF1, PHEX, SGF29, UBE2F, SGTA, CAMK2D, GRB7, HCK, MMP3, PLCG2, UNC5B, SNRPD3, SNPH, CSF2RA, TWSG1, RBM46, COXFA4L3, OSTM1, TTL, MUCL1, DPEP1, CRIP2, GCNT4, BRAF, OSCAR, GP1BA, RNF13, PTGS2, DAO, PPIC, NUTF2, DOT1L, SYF2, NRG3, S100A3, FCRL6, PAK3, ARL3, FAM107A, OLFM1, EHMT2, HIPK3, STX4, OBP2B, SBDS, EMC8, MMP9, MSRB3, KLRC3, OSTF1, CHST3, SPG21, CARD9, JTB, ASPN, LIMA1, VDR, SENP7, ARSK, IDI1, S100A16, GTF2I, CCN6, KCNE3, FLII, TBL2, MUC16, STAT3, STAB1, ATAD1, NDRG4, CBARP, PSG11, ACE2, NPL, TEAD3, ACADL, HSCB, PSG8, ARF1, SUMO3, AS3MT, MATN3, SDSL, SNX5, HRG, ATG3, H1-10, CD8B, POLR3F, KLRB1, SNX8, JUN, CCL13, UCN3, PMM1, MIOX, TMOD1, BAG4, EIF3G, CLN5, GGA3, CD248, SOD1, DBNL, XG, DCAF5, VWA2, LCK, NTMT1, HLA-G, CD2, PLEK, TRA2B, ACAD8, FGFR4, MZF1, FKBP6, IL15, PPID, GLYAT, NEK7, SAR1A, PSIP1, TBCA, CCL23, SMAD3, POLI, ATP5PO, MBD1, NDE1, SPOCK3, BST2, CD80, CD37, SULT1B1, WWP1, CNTN1, PFDN1, ENPP7, EVL, THBS4, PSORS1C2, FXR1, CPN2, ECH1, ARRB1, ASPH, EPDR1, TNFRSF12A, RGMA, VWA1, PAK6, CTRB2, SLC14A1, CLSTN2, OPRPN, CERS5, ETNK1, EGFR, ARSB, UBE2T, S100A11, CELA3B, PSMD9, PNOC, HNRNPM, CD1D, GALP, TMX3, POFUT3, LCN1, RGS3, CLIC5, NELL2, MAGOHB, TGIF2, MRAP2, CLIC1, PAIP1, AZGP1, DTX3L, STMN2, MYRF, PDRG1, BLOC1S5, GPC5, AMH, FOLR3, SFTA2, BTLA, PRND, MEPE, LSAMP, ARL1, NCAM2, TRADD, NCOA2, CRADD, FGFR3, PYDC1, GORAB, MXI1, MDM4, UBE2M, DNPH1, NEFH, ERCC1, EPHA7, GRK2, PA2G4, CPLX2, GP6, TFPI, LIPK, MYC, LRPAP1, CBS, GPHA2, GLRX2, CSF3R, RND1, PTPRS, FAIM, NODAL, WFDC2, PDK2, STAU2, GRHPR, SLC12A7, PLS3, MPZL2, XRCC1, FAM3B, APLN, GFRAL, RAB32, PURA, IGFBP5, ZNF592, DGCR6, DDIT4, CUL1, PTK6, GBP6, PPIB, DPY30, PLD5, VOPP1, CD93, DEFB103B, NOVA1, ISCU, LRIG3, NUDT3, BPHL, CFC1, PPM1L, CSNK2B, STC2, SAXO6, MRE11, FGF18, ELL2, HNRNPD, SRSF7, MRC2, RGS7, AMPD2, INSRR, RMDN3, SCMH1, NDC80, IL36A, ERAP2, ADAMTS5, AGGF1, DHRS9, PTPN6, NPPA, ASB9, PBRM1, BATF, VLDLR, FST, CNPY3, MCM6, ATF6, HPRT1, DECR1, CXCL10, CBX1, IFNA8, FLRT2, PRR16, TUFT1, ROR2, GPI, RND3, FCER2, IL22, ERN1, TERF1, MYOC, TLR5, EGF, ELK3, HCAR2, ATP4B, L1CAM, MMP10, SPOP, LRP10, HINT2, LAMA4, PPM1D, RBFOX2, TESC, RAD1, RRAS2, DNM2, BARD1, TNMD, TIMP1, FOXM1, SCARF1, NISCH, SMTN, BPI, RAB13, ST3GAL5, NR4A1, TRAF4, SIRPA, DSCAM, TFF3, PF4, SUDS3, IQCF3, SRA1, CALR, S100A7, FGL1, DOCK9, ETFA, PGP, FCAR, FEV, ARL6, LOC102724197, CTSE, PRPS1, ULK3, BMP10, LRP4, TBK1, RET, MDGA1, CCL7, BAG2, FTMT, BCL2A1, ADM2, MAPK14, PSG4, HGS, PXDC1, TMED2, PGK2, PTX3, ELK1, HNF4A, UCHL5, ACP5, CAMK2A, MOG, ADH1A, RRAS, IRF9, DDAH1, ELMO1, SPINT1, MILR1, IGF1, MRAP, ETHE1, FETUB, RAB14, DCP1A, C1QL2, TRIB2, SELENOS, METTL1, PDCD5, LARGE1, ADPRH, CUBN, PNPO, TMUB2, ROBO2, ENOX2, RIGI, DYRK3, ERO1B, VAV3, FURIN, TLR4, APEX1, LST1, THTPA, G0S2, NPR2, IL36R, BRDT, TMCC3, MSH2, NMT1, FABP2, WNK3, SHC4, NAA10, MBL2, USO1, PSMG3, CRK, RGS18, REG3G, BUB1, RNF41, HGF, ANK2, CKAP4, UCMA, PXDN, ZNF34, JPT1, WFDC8, AIF1, LOXL3, BID, VWC2, B3GALT4, PPP1R2, GOT1, S100Z, A1CF, MMP13, SERPINB4, APLP2, EDDM3B, CNN2, TNFRSF17, CAMK2B, HEBP1, PXDNL, ASAP2, IL17D, GRB10, ENTPD1, RNF24, CPVL, CHMP3, NRSN1, PGM2, DCLK3, BMP15, UBD, IL26, NPLOC4, LEAP2, GAN, LAMP1, HERC1, CCM2, CFHR4, CABP7, STX18, THYN1, RFNG, THBS3, PPCS, BAG5, CEMIP2, PSG3, NCAN, PTH1R, NEDD9, ELAVL1, CD9, KDSR, STAP1, CD70, SHC2, ITPKC, RHPN2, BTC, MEF2C, IMPA2, BPTF, PTGR1, RAC1, LGMN, ASPG, OMG, CUL3, NMI, SRP14, CFHR3, GATM, FSHB, CBX3, APOL3, CTRC, CDYL2, ARL6IP5, ZPBP2, NR1H4, GSTA4, DIRAS3, PDCL2, TPMT, MMP19, CDCP1, CBX7, SIRT5, IRF4, GLRX5, ACTN1, PPT1, LMOD1, DCUN1D2, MFN1, WNT5A, TXNIP, SVEP1, ERMAP, MMP16, PABPC3, HMGN1, TIMM21, NRBP1, QKI, ERBB2, ISM1, NPTXR, LGI3, EPHA4, THOC1, CILP, CAPG, DSC2, WFDC1, ARF6, GDF15, ADH7, IBSP, RGS10, MSRB2, A2ML1, TPK1, MLF1, DAPK2, PRKACA, RBM23, FAAH2, CDK16, TNS2, CENPV, NAP1L4, STAU1, FKBP2, FCRL5, CMBL, IDO1, CAV3, PVRIG, NETO2, ECEL1, VTI1A, SMAD1, TAF15, SPDEF, ARL5A, TWF1, CNOT1, EHD4, VPS25, PQBP1, KERA, ANXA13, MPZL1, SATB1, VASN, POLH, CDC42BPA, NUDT16L1, PLK1, NFASC, PTPN2, VASP, SIGIRR, DCTD, SFTPB, DLK2, HTRA2, BET1L, GDF5, S100A6, GSTM4, PIAS4, CHST6, RNF43, EVPL, MGP, PSG9, VSIR, IRAG2, PSMD5, BMPER, LRP12, FANCF, PGM1, SBSN, PARVA, ACADS, ITM2B, RNF34, PALM, MXRA7, CSMD2, PTGR3, MMP8, TCL1A, TLE5, ACLY, STX12, GNPTG, GCNT1, TCL1B, CNTN2, ARMC5, MCEE, MCTS1, GPX2, ADAM12, PCDH9, TBCB, RAB4A, KCNF1, RAB18, IGFBP4, CLIC2, JPH4, BLMH, CPT1B, CLK2, STUB1, GCKR, ALK, COL4A5, VAPB, ARF4, CAMK1, SSPN, CSMD1, BOC, TNFRSF18, MYB, POMGNT2, TMEM106B, CLCA2, GPN1, DEFB4A, CLCA4, FCMR, SFRP4, HYAL1, PROK1, ESRP1, NR1D2, HAO1, BST1, MMP12, FBXL5, TES, SCARF2, PEF1, CCL17, DTX1, GLTP, TACO1, CASQ1, SUMO2, FGF4, TPT1, CCL14, UXS1, INSL4, BPIFA1, KCNIP3, AP2A2, HHLA2, NCK2, RPN1, BPNT2, GGPS1, DRG1, UFD1, FGR, MAT2B, ADH6, NMRK1, ECM1, MFAP2, CAV2, VAMP7, LNX1, SPEF1, LYVE1, LRFN5, PSD2, PTK2B, GRIA4, UFC1, IRF1, AGR2, TEC, BTK, TRABD, HRK, DCUN1D5, GSTZ1, CD177, MADCAM1, G3BP1, PRKCA, TNFRSF19, DCUN1D1, LRRN1, CASQ2, ISLR2, DLX4, BDP1, FAM3D, PCLAF, TNFRSF8, DOC2B, NXPH3, LIN7B, ADAM7, ALDH5A1, CFHR2, NEFL, CCL20, CHP1, TPST2, JAG1, CARTPT, DCTN6, RAP2A, KAT2B, NCALD, BACH1, ING4, GMEB2, TMED4, EPHA3, NAB1, SPON2, TXLNA, PECAM1, FCRLB, SIT1, GRAP, IGSF8, BCAM, IDE, TAF10, CPB2, DEPP1, GLRX3, AHSA1, IFNA1, MYL6B, DECR2, SUSD3, SGK3, HECW1, SYT11, KIF3A, ROS1, ROBO3, PPIE, TNFSF12, IGFL3, ACBD7, CRP, ACP7, IFNA6, DDX6, MARCKSL1, IGFBP7, IGF2, NR3C2, IL17B, BATF3, PLD3, RASA1, SERPINF1, TENM4, MYSM1, IL11, SYT9, MUL1, FIS1, DENR, IRAK4, NEURL1, BGN, EIF5AL1, MRS2, GNPNAT1, SERPINE1, HSF1, GIP, PLA2R1, MAX, ANXA9, PSG2, NATD1, RUNX3, RMI1, PRPS2, ARF3, SPARC, BCL2L11, CRIPT, GMFG, QDPR, ZFP91, PBK, NRG2, TIAM1, RHOC, MTFR1, OIT3, DCUN1D3, PDPK1, LRIG1, CER1, TARBP2, VWC2L, UBE2S, CBX5, RPRD1B, CBR1, TGM1, CNOT9, TIMD4, OVCA2, FSTL4, DHX58, SURF1, FJX1, MYCBP, KCTD5, CSRP2, ZPLD1, ZPBP, ASH1L, CD209, ENDOU, JAK2, CBL, GPD1L, GOLM2, LYG1, C5, WFDC5, OMP, MTPAP, LSM4, YIPF6, SNRPA, NXT1, CTCF, MYCT1, FNDC4, TSSK1B, ITIH3, SCAND1, MPP7, CD86, ADGRF1, RLBP1, DLG3, MYOM3, PDE3A, TPPP2, HCN1, KIF23, WWOX, FGF19, JPH3, OTC, MSMP, NXF1, AGR3, CD46, HMGB1, MARK3, PTN, PRDX4, PABPC4, OSTN, EXTL2, DLL4, ABL1, TLL1, ZP4, CBLN4, SERPINA5, RAB1A, AP1G2, CELA2A, STK24, POMC, RERG, DUS2, CRCP, FOLR1, TRIO, CDSN, GSTK1, SYT17, FANK1, PELI2, IGFBP3, TBCE, WSCD2, GNMT, GPC4, GAA, NAT14, NUDC, PLAAT4, PKDCC, NUCB1, CRHBP, NT5M, DOK2, AMD1, GSKIP, RRBP1, NMU, RAB3B, RBM17, ARAF, SYT5, PLOD2, KCNG4, MGAT1, MMP2, MTHFSD, PSME3, EDIL3, S100P, BCCIP, FUT5, TTC17, TRIP10, SLC30A3, GDF10, PSD, HOGA1, MTMR6, ENAH, SCIMP, GRB14, VPS29, PURB, ITM2A, ROBO4, ASTL, SUMF1, VNN2, IL6, RHOD, FOXL2, USH1C, CD48, EPHB1, PTH2, HTRA1, ISG15, GPR26, C2, S100A4, PTGR2, CALCB, PTPRU, MOCS3, TNFAIP3, PRDM4, SRP19, CCL1, PIP, MCCD1, NAB2, GSTA3, CD300LF, EGLN1, VAMP2, SELENOH, CDKN3, AQP4, TBXAS1, IDI2, HPSE, STK17B, CD59, ESRRA, TLR1, ROBO1, SMAD2, GNS, FADD, SMOC2, S100A13, ITSN1, NUP98, C1QBP, SATB2, IL36G, ADGRE2, IGSF3, BRD4, LY9, SLMAP, GLCE, CD79B, MYG1, MATN2, HMOX1, MMGT1, NLRP4, HNF1A, KLHL7, AGAP2, CLMP, VAMP3, RYK, NPFF, MNX1, GREM2, OXSM, HINT1, ATL1, MYZAP, SUGT1, CNTD1, CUZD1, KIFBP, PLOD3, DLX3, NHEJ1, FERMT3, KIF22, PRSS3, DDX46, SPRN, SAP18, PSG6, FIBP, MAPK3, SMAD4, AREG, PUF60, PPP1R3A, CCNB2, IL2, DAPP1, C1QL1, CSPG4, SLIT1, BLNK, ETV5, LRFN1, CRTAM, EDC4, PCSK1, WBP2, IL31, IFNLR1, PYGL, ELL, TBX22, ADGRB3, SPTAN1, IGBP1, COPS7B, PIANP, ROCK2, SPINK1, RBM3, LDHC, DNER, MFAP4, LECT2, FCGR1A, NR1H2, NPTX2, RPP30, SOS1, VPS4A, EDA2R, NSDHL, PSG7, RNF8, MAZ, CEBPA, KYAT3, PDGFD, ARL4D, AGAP3, COG8, MYOM2, HLA-DRB3, MFGE8, MFAP5, SULT1C2, ARF5, C6, CDON, RFK, PCBP1, SELENOM, CRNN, HSPA9, CIRBP, MAFG, DUS4L, APMAP, SPSB1, ILF3, TCF4, SUMF2, LDLR, DGKB, PCDH8, FGF9, RFESD, PLVAP, FREM2, CHST5, CDC42BPB, GKN2, RBBP4, WIF1, PDE5A, CNMD, CINP, DDX25, FMOD, NACA, GDF2, BMX, RAB6B, EEF1B2, MCL1, WNT3A, NCK1, S100A14, HAGH, TIGAR, UST, VSIG2, ST6GAL1, G3BP2, CHEK1, MAP3K3, TENM3, RTF1, NLGN3, EPHA5, ITM2C, MICU2, ACTN2, STK16, TREX2, INSR, DLL3, SAT1, FKBP3, ZWINT, C1D, KLRF1, DPP10, FAHD1, CD47, BCAT2, PGLYRP2, ERO1A, CALB2, MRPL58, PDGFRA, STX1B, SKP1, EIF4H, SULT4A1, ZNF23, ZAP70, MMP20, ATG7, DAG1, TMOD3, CISD2, CHFR, WASF3, CFTR, DPP4, LRP8, IFNA7, CD244, S100A2, CD5, NMT2, HGD, MGAT2, RHOB, COCH, NRG4, ASH2L, ING1, LAT, CNPY4, ZHX1, VBP1, GPX5, PDIA6, WFDC3, IL27RA, MED4, VAMP4, EFS, CD69, TGM4, RTP4, FUT2, TYRO3, RAMP3, RGS8, ATG4B, TSN, CHST1, C1QC, NXPH1, CLIC4, PABPN1, TSLP, SOST, USB1, TRIM3, CTLA4, ALCAM, CSAG1, TBP, CCT5, PSME2, LAD1, FABP1, PDZD7, SCO1, SSRP1, AGTPBP1, IL13, DIABLO, GPC2, LDLRAP1, PLAAT3, SRXN1, XPNPEP1, SPART, EFEMP1, FIG4, RAB5C, FUT9, SLC30A5, SNX3, MSMB, RSPO3, DCK, RRM1, CNTF, CUL4B, FCRL1, EPHB3, SYK, CCN2, RALA, TIMM50, IL32, TAPBP, PAK4, IDUA, KYNU, CD68, RRAGC, MATN4, GDF11, DRGX, FSTL1, RCN3, RAN, MTHFS, NANP, GFRA1, RS1, PRG4, KIF1C, MDGA2, GLIPR2, HMGB2, CEL, SCN4B, POLR2J, SKIL, STOM, ASGR2, ICAM4, SVIP, DVL2, SMNDC1, IDH3G, PECR, IAPP, TNFRSF11B, PHF3, OSMR, MIA, COX6C, UBE2K, WDR5, COMMD7, DPEP2, LRTM2, NENF, SERF2, ERBB4, FKBP7, LCN8, RELB, FOLH1, RFFL, HEY1, UNC5C, NBR1, MICU3, PEA15, HERC4, PLCG1, RBM22, MPDZ, G6PD, AGO3, PDE7A, TNFSF13B, C1RL, MFAP1, FER, LY86, CSK, HK1, AURKB, RBM24, BAG1, LGR5, RAC3, SPARCL1, CRLF1, LY75, HDGF, RELL1, DHX8, RGMB, CXCL13, TIGIT, COPE, PIM1, ESAM, PATE4, SMC3, DNAI1, SGTB, SERF1A, NEO1, LSM1, IGFALS, SNRPD2, LEMD1, CD81, PI15, RPS6KA3, MAGI2, DEAF1, NSF, STAT6, BDNF, CTBP1, PANK3, CHST4, APTX, COMP, FGF6, GCSH, GMPR, SPTLC2, RAB31, CPLX1, UBE2N, IL22RA2, DMBT1, VEGFD, VAV1, CLINT1, EDDM3A, BRAT1, FGF20, NNMT, COL11A2, ATXN3, CCL2, GNAI3, SYT4, FGF10, UCK2, ADK, HDAC2, PHGDH, LRFN2, EDA, GSTM3, PTP4A3, FGF3, PATE1, PAX4, ADH4, JAG2, BACH2, COX5A, IL17F, IL24, MANEA, NECTIN4, GAS1, CISD1, NDRG3, DHFR, DUS3L, PIN1, ADH5, NMB, THSD1, EEA1, CAMK1D, CHI3L1, DLG2, IRF6, OPCML, TPP1, NOTUM, PMS2, MVK, AGER, SETD2, ASIC4, MUSK, DSC3, SFRP2, STMN4, C14orf180, MYNN, NCKAP1, SUN3, FBXO3, CLCNKB, TCEA2, CXCL14, IFIT2, CDC37, CCL27, CNDP1, VAMP1, SFXN5, ACE, OTUB2, HMGA1, IL18, CUL9, FCN2, SNX17, MYO6, IGLL1, CD226, TNFRSF14, IER3, TEX29, RDH16, CCL25, PPME1, KMT2C, PDIA5, STX8, YBX1, LTBP4, NXT2, WWC1, GFAP, RORB, DAPK1, TRIL, RAF1, BAGE3, HHIP, TFAM, FGL2, CHIA, NFU1, SMR3A, GDNF, BTG2, ARHGAP45, HSPB6, NPS, NPTN, SIRT2, TLN2, AP1S2, SEMA3A, MXRA8, BTNL8, SUSD1, CD3E, LBP, KLRG2, DOK1, RAMP1, BECN1, GREM1, PNKP, PLA1A, PTS, CD27, ATP5PF, SCO2, CYGB, ZNF41, PDCD1LG2, DPP7, PDILT, TANK, LCAT, SPINK5, CD109, GBP2, KPNB1, HAVCR1, SRC, PDE6D, TEAD4, STX10, EFNB2, DLD, MEOX2, CHKB, EHF, CD320, ACADM, LRRC4C, CYTIP, MANF, LRRC3, SULF2, ISL1, DKK1, SUFU, PIGR, DERL1, GPCPD1, CUTC, CD63, BHMT2, CHAD, GLP1R, IL9, RSPO4, SPIN1, CXCL17, LIF, HBZ, MREG, IRAG1, ANAPC10, WNT7A, ZNF10, NR5A2, STAR, OLFM3, GPNMB, PKN1, TPST1, PXYLP1, ERAP1, AIFM1, ERCC4, ALDH2, MANBA, SYT7, CALY, IGFBP6, PSAP, CELA1, NID2, EWSR1, NET1, TRAF1, METAP1, PAWR, HSPA13, XRCC4, RAB3C, FGF22, PAPPA, UNC5A, SPINT2, ALDOB, MTMR1, GRID2, GSTT1, BDH2, BRD1, NLRP1, VPS4B, SOCS7, UFM1, EDF1, TCTN2, RAB2B, HDAC8, RAG1, TNFRSF13B, ASF1A, VSIG1, TENM2, NAGK, NEGR1, OBP2A, S100A12, HMOX2, CST8, BRPF1, ITPKA, CEBPB, LRP2, UBXN4, UBTD2, FABP6, TLR3, OLR1, NAGPA, UBL4A, CD44, FGF17, NIP7, PLA2G2A, UGDH, CSNK1G2, ASGR1, FGF23, FOXJ2, LRCH4, CSF2RB, HEPACAM, GOSR1, NAMPT, GMDS, CD7, EEF1D, HBD, KLRC4, TBX5, LYZL2, FYN, SEZ6L, DLG4, S100A5, CREG1, WBP1L, CETN2, SMOC1, TNNT3, RPIA, TINF2, PIAS3, BRF1, CDHR1, SYN3, SYT8, DDIT3, TCP11, ERH, RUFY1, FUT8, NDST1, SEC13, SOD3, ATL2, PYY, AP4M1, CSN2, PCSK9, WFDC6, GGA1, ASCC1, ARL11, HIBCH, LCMT1, EBI3, UBE2B, UBE3A, EFHD1, CAND1, LIPN, ECI2, UCHL1, MID2, SLPI, HSD17B10, TNFRSF21, UPP1, DDX23, GALE, SYNE2, SCG3, NPDC1, LRP1B, FSTL5, SYT2, IVD, CDHR3, CPXM1, MATK, TGFB1, UBE2I, LZIC, CSF1, SIAE, GCDH, PRG3, PTGFRN, CANT1, BCAR3, DTD2, PCSK7, NCF2, MTCP1, PPA1, CCPG1, RGS5, OCRL, NOP16, PELO, IGFBP1, C9, BAD, IL17C, ITIH5, GBP1, RIC3, CENPW, ART4, TF, BTNL3, RPE, HDHD2, NPTX1, CNGA2, CD5L, TLR2, TIMP3, P4HA2, RAB26, PRDM1, ASAH2, BNIP3, IL10, CELF2, CHGB, PTPRD, CCNA1, STX2, PDXK, CD3G, SLTM, MCF2L, PENK, AIF1L, FOXO3, BOLA1, LILRB1, GGH, MECP2, TRAT1, TCEA1, ARL2, EHBP1, SUOX, RAB1B, NMS, SPHK2, PEX5, GATD3, FATE1, EDAR, ISOC1, BPNT1, COQ8B, NIPAL4, GFER, GRN, PDE1A, CDY1, SF3B4, ACAT1, ITCH, KIN, IFIT3, PTGES2, ADRM1, GEM, BCL2, DIDO1, ANXA11, RHOG, VCAN, SDF2, SAA2, PIR, RFXAP, IL36B, CAB39, RBL1, TIMELESS, MMP14, GOLM1, PDCD4, PCNP, RAB21, GPC6, CD1A, GRID1, JPH1, MMP17, KLC1, P3H1, NDRG1, TPSB2, MBD4, MMEL1, ZNF18, ACBD6, OSM, VRK1, FCAMR, ATF6B, UTS2B, ENPP2, NAAA, SULT2B1, TMOD2, SCN2B, CAPSL, PSME1, RAB17, SMPD1, TCEAL1, RXFP1, PDE4D, NR1D1, CCT8, FOLR2, DHX9, ACOT8, EIF3J, CCL15, INSL5, NANOG, CKAP2, PTPRR, IDS, PTK2, SUPT20H, CCN1, POTEG, EGFL6, SECTM1, ERP27, PDE4A, CCL19, RGS19, PSG1, PTPRJ, TNFAIP6, VAT1, ABL2, TRH, ACYP2, RNPC3, RAB5A, JAM3, MAPK1, PSMD4, BLVRB, PPIL1, SNTB1, AXIN2, ETS2, MMP7, KISS1, QPCTL, CILP2, SRSF6, GCH1, LAIR2, ATOX1, GPX7, CCDC80, SHBG, CETN3, P2RX6, IQCF1, LYG2, NADK, AIP, TIMP4, BCAP29, LRTM1, RBBP9, KLRC1, MMAB, ARHGEF7, STMN3, EYS, CRKL, ARL8B, ARL9, CBLN1, GDF7, TPSG1, LYPD3, KITLG, LYPD1, C1QTNF5, PMVK, SLIT3, HEMK2, JAM2, EQTN, GNAI1, TFR2, NCF1, MAP2K1, INSL6, ENPP5, SOCS3, SNAI2, NLGN1, OAF, AFP, RELL2, GMFB, RGS4, BAG3, TNFSF18, IL3, NAGS, ATAD2, PDE9A, OAS1, FOXC2, FCRL3, MTAP, NLGN2, ZHX3, INSL3, DEFA5, FAF2, COX5B, ERBB3, PTK7, EID3, DKK3, ACSF2, PRRG4, ADH1B, CD55, PFDN2, HK2, SAT2, DUT, NRIP3, PNMT, DDOST, LAT2, LRIT3, CD300LB, GMPR2, CSRP3, NT5C, ADPGK, RAB7B, PTPRH, RARRES2, RBM39, NIT2, EIF1B, IFNA5, SOX2
